Paper: PMC12382666
Gene lists read by software from the paper's tables and supplementary files (Rummagene). Names were converted to human gene symbols, whatever the organism studied; row order is not kept.

Column: antioxidants-14-00915.nxml-Table_1-Gene_Name
Genes (6): IL4, IL6, MLKL, RIPK1, RIPK3, TJP1
